Gene lists read by software from the paper's tables and supplementary files (Rummagene). Names were converted to human gene symbols, whatever the organism studied; row order is not kept.

Genes (19): CACNA1B CACNA1C CACNA1D CACNA1G CACNA1H CACNA1I CACNA1S MCU MCUB MICU1 MICU2 RHOT1 RHOT2 SLC8B1 SMDT1 TRPV1 TRPV2 TRPV3 TRPV4
Column: NIHMS1954793-supplement-6.xlsx-Sheet1-gene

Paper: PMC10804639
